Source: Rummagene, which extracts columns of genes from supplementary tables. Genes are given as human symbols even where the study used another organism, and not in the table's order.

Genes (20): NPM1, SLC16A1, NT5DC2, EXOSC2, CDCA4, NUCLEOLIN, SNRPF, TP53, GNL3, PTMA, SSBP1, PACRGL, PCOLCE2, CCT4, DKC1, NIFK, MDM2, FBL, SNRPE, HK2
Column: gb-2008-9-10-r150-S5.xls-Table_1_Class_1_and_2_Genes-Gene_Name; gb-2008-9-10-r150.nxml--Gene_name
Caption: of MYCN/c-MYC target genes in the Kelly and SJ-NB12 cell lines. Additional data files **5**  Additional data file 5MYCN/c-MYC target genes, which grouped in class 1 and 2  Click here for file

Genes (61): RUVBL1, POLR3D, PPAN, PYCR1, AHCY, FADS1, SLC25A26, RUVBL2, PPRC1, RAN, CDK4, BOLA2B, PRMT5, GPATCH4, SNRPB, MRPS30, AEN, HK2, SNRPD1, SNX5, LYAR, PNPT1, RRS1, RFT1, NAA10, LAS1L, LMTK1, PHB1, NIP7, WDR43, PUS1, DCAF4, TIMM10, EXOSC7, SUV39H2, DDX21, TOMM40, DPH5, SNRPA, URB2, SMARCC1, PPIF, GOT2, NSDHL, TTLL12, WDR3, MRPL3, EIF2B5, DCTPP1, PRKDC, GRPEL1, ABCC4, LY6E, SFXN2, NME2, HILPDA, RSL1D1, KARS1, RRP9, HDGF, IFRD2
Column: gb-2008-9-10-r150-S6.xls-Table_2_Class_4_Genes-Gene_Name
Caption: MYCN/c-MYC target genes in the Kelly and SJ-NB12 cell lines. Additional data files 5, **6**  Additional data file 6MYCN/c-MYC target genes, which grouped in class 4  Click here for file

Genes (51): FASN, TIMM44, CIAO1, CYC1, RPUSD4, NIPSNAP1, TMEM97, FUS, RABEPK, BYSL, HSP90AB1, PFDN6, HDHD5, FARSB, SRM, AIMP2, PFAS, MZT2B, SHMT2, PRELID1, NDUFAF2, MRPS17, SAMM50, EEF1E1, WDR12, TSEN2, PA2G4, EIF4A1, ENO1, PPM1G, WDR77, LDHB, ENTR1, UCK2, RRP1, SLC7A5, DPH2, TRAP1, FJX1, POLD2, ECSIT, HSPD1, CYCS, ADK, MTHFD2, HSPE1, MRPS27, RSL24D1, METTL1, GCSH, KATNB1
Column: gb-2008-9-10-r150-S7.xls-Table_S1_Class_3_Genes-Gene_Name
Caption: genes in the Kelly and SJ-NB12 cell lines. Additional data files 5, 6 and **7**  Additional data file 7MYCN/c-MYC target genes, which grouped in class 3  Click here for file

Paper: PMC2760877
